Paper: PMC8036978
Gene lists read by software from the paper's tables and supplementary files (Rummagene). Names were converted to human gene symbols, whatever the organism studied; row order is not kept.

Column: cancers-13-01543.nxml--Target_Antigen
Caption: the time in the circulation. TRAIL has been linked to different scFvs and antibodies (**Table 4**)  TRAIL fusion proteinsEGP2EGFRErbB2MCSPCD40CD27MRP3CD19Kv10.1MesothelinHuman IgG1-Fc
Genes (6): ABCC3, CD19, CD27, CD40, EGFR, KCNH1
